Paper: PMC3844903
Gene lists read by software from the paper's tables and supplementary files (Rummagene). Names were converted to human gene symbols, whatever the organism studied; row order is not kept.

Column: bjc2013600a.nxml--Biomarker
Caption: CD9 (P=0.02), EGFR (P=0.04), and COX2 (P=0.008) were still able to significantly predict progression (**Table 2**)  Prognostic ability of individual biomarkers on univariate analysis using logistic and Cox regression (P-values)COX2CD9CD151EGFRCD82Her2
Genes (5): CD151, CD82, CD9, EGFR, MT-CO2
